Source: Rummagene, which extracts columns of genes from supplementary tables. Genes are given as human symbols even where the study used another organism, and not in the table's order.

Genes (27): AKAP17A ASMTL CD99 DDX3Y DHRSX EIF1AX EIF1AY EIF2S3 H2BC12L KDM5C KDM5D NLGN4Y PCDH11Y PLCXD1 PUDP RPS4X RPS4Y1 SLC25A6 STS SYAP1 TXLNG USP9Y UTY ZBED1 ZFX ZFY ZRSR2
Column: pnas.2218478120.sd16.xlsx-DatasetS16-Unnamed_2
Caption: Dataset S16 (XLSX)  Click here for additional data file

Genes (314): ABCC4 ABHD5 ACE ACKR4 ACTA2 ADAM33 ADAM9 ADGRD1 ADRA2C AEBP1 AKAP17A AKAP6 ALG14 AMOT ANKRD33B AOPEP APPBP2 ARHGAP26 ARHGAP28 ARHGEF5 ARHGEF6 ARMH4 ARPC5 ARSD ASAH2 ASMTL ASPN ATOH8 BDKRB2 BTBD7 BTN2A2 BTN3A1 CA12 CA5B CACYBP CADPS2 CARMIL2 CASS4 CAT CATSPER2 CBX4 CCDC180 CCDC71L CCN2 CCND2 CCSER2 CD36 CD40 CD99 CDC42EP3 CDC50B CDH2 CDH6 CHAC1 CHRD CHRNA5 CLDN11 CLEC3B CNKSR3 COBLL1 COL11A1 COL14A1 COL25A1 COL4A4 COL7A1 COX7A1 CPSF1 CPXM2 CRIP1 CRIP2 CRYAB CRYZ CSGALNACT1 CSRNP1 CTHRC1 CYGB CYP1B1 DAPK1 DDX3X DDX3Y DDX60L DHRSX DLG5 DOCK5 DRP2 EDN1 EFHC1 EIF1AX EIF1AY EIF2S3 ELOVL2 EML6 ERRFI1 FAM107B FAM162B FAM180A FAM20C FCHO2 FGF2 FOSL1 GABARAPL1 GABRA5 GADD45B GALNT6 GATA2 GATA6 GBP3 GCNT1 GDF6 GDNF GEMIN8 GMPS GOLGA6L1 GRWD1 GZF1 H2BC12L H4C15 HDGFL3 HGF HLA-B HMGA1 HNRNPA2B1 HNRNPH3 IER3 IFT54 IL17RA INHBA INSYN1 INTU IRAK3 ITGAX ITPRIPL2 IVNS1ABP KCNC4 KCNJ8 KDM5C KDM5D KDM6A KIAA1755 KIF26B KLF10 KLF11 KLF4 KRT18 KRT19 LBH LMOD1 LOXL3 LRRC32 LRRC4 LRRFIP1 LUC7L3 LY75-CD302 MADD MAGED4B MAGI1 MALL MAP6 MARCHF4 MBNL3 MCM4 MCTP2 MEIS2 MFF MIGA2 MLPH MMP17 MOXD1 MT-ATP8 MT-CO1 MT-CO2 MT-CO3 MT-ND3 MT-ND5 MTDH MYL6 MYO10 NAB1 NCEH1 NDRG4 NETO2 NEXN NFYB NLGN4Y NPAS1 NSUN7 NUAK1 NUCLEOLIN NXN OR2A7 OSBPL1A P4HB PAG1 PAX3 PCDH11Y PCDHGB4 PCSK1 PDIA4 PI16 PKIA PLA2G4A PLCXD1 PLPP3 PLXDC2 POFUT2 POLR2A PPAN-P2RY11 PPM1L PPP1R12A PPT1 PRICKLE2 PRNP PRUNE2 PTH1R PTX3 PUDP PYGL RAB31 RAD54L RARRES2 RASA4 RASGRP1 RBBP8 RBMS1 RERE RFLNA RGPD2 RGS11 RGS16 RGS4 RHOBTB3 RIPOR1 RND3 RNF128 RNF144B RNF150 RPS4X RPS4Y1 RTL8A S100A13 S1PR1 SACK1H SDC1 SERPINB7 SGCG SH2B3 SIK2 SIMC1 SKIL SLC17A5 SLC22A15 SLC22A5 SLC25A6 SLC37A1 SLC40A1 SMAD7 SMAD9 SMC1A SMC4 SMYD3 SOBP SPATA20 SPIDR SPOCK1 SPON1 SPRY4 SPTLC2 SRSF9 ST3GAL5 ST6GALNAC3 STAB1 STRADB STS SYAP1 SYT16 SYTL2 SYTL3 TAGLN TBX3 TENM4 TENT5C TGFBR3 THBS3 THNSL2 TIMP3 TM4SF20 TMED7-TICAM2 TMED9 TMEM200A TMSB4X TNXB TRHDE TRIM56 TRNP1 TRPA1 TSLIG3B TSPO TTC28 TXLNG TYW3 UGCG UGP2 ULK2 USP9Y UTY VSTM4 WAC XRRA1 YWHAE ZBED1 ZFX ZFY ZNF766 ZRSR2
Column: pnas.2218478120.sd11.xlsx-DatasetS11-Unnamed_2
Caption: Dataset S11 (XLSX)  Click here for additional data file

Genes (5): KRT1 KRT3 KRT4 KRT5 KRT7
Column: pnas.2218478120.sd10.xlsx-DatasetS10-Dataset_S10_Significant_Biological_Process_BP_terms_associated_with_the_8_gene_clusters_from_Figure_3_and_Table_S8
Caption: Dataset S10 (XLSX)  Click here for additional data file

Genes (575): A1BG ABCA10 ABCG1 ABRACL ACAD8 ACADSB ACBD4 ACER3 ACOT2 ADAMTS16 ADM2 AEN AFF3 AGPAT4 AGTRAP AICDA AIF1 AIFM2 AIMP2 AK9 AKAP17A AKT1S1 ALAS1 ALDH4A1 ALDH8A1 AMDHD2 ANKRA2 ANOS1 ANXA2 APPL1 ARF5 ARHGAP23 ARHGAP6 ARHGEF11 ARL2BP ARMH4 ARRB2 AS3MT ASAH2B ASMTL ASXL3 ATP11A ATP6V0B B3GALNT1 B4GALNT3 BACC1 BCAM BCL2 BCL2L11 BDKRB2 BEND4 BHLHE22 BHLHE40 BIK BIVM BNIP3L BRD7 BRME1 BTF3 BTRC C15orf62 C3orf18 CA5B CACNA2D4 CAMK1D CAMTA1 CAPG CASP7 CASZ1 CCDC141 CCDC174 CCDC78 CCDC88A CCND3 CCNG2 CD200 CD44 CD52 CD9 CD99 CDC42BPG CDK13 CDKN1B CDYL2 CELF1 CELSR3 CENPT CEP164 CFAP97 CHRNA5 CHRNA6 CHST10 CHST14 CHUK CIBAR1 CISD1 CLDND2 CLEC12A CNBP CNGA1 CNN3 COA7 COP1 COX11 CPEB1 CPLANE1 CPT1A CPXM1 CRAT CRYL1 CRYZL1 CST3 CTSC CTSW CTTNBP2NL CXorf38 CYB5D2 CYP2J2 CYP7B1 DBNDD2 DCAF5 DCP2 DDX3X DDX3Y DEDD2 DGAT1 DHRS9 DHRSX DHX37 DIP2C DLL1 DNAAF9 DNAJB11 DOCK7 DOLPP1 DPH5 DPM3 DPYSL2 DTD1 EDEM1 EDRF1 EEF1B2 EGLN2 EID3 EIF1AX EIF1AY EIF2AK4 EIF2S3 EMILIN2 EMX2 ENPP4 ENTPD6 ENTREP2 ESR1 ETV4 EXD3 EXOC6B FA2H FAABTP FAAH2 FAM169A FANCC FBXO2 FBXO44 FBXW4 FERRY3 FLNB FNIP1 FOXA3 FTCDNL1 FTSJ1 FUNDC1 GALNT11 GALNT3 GCSAM GDE1 GEN1 GKAP1 GLA GLB1L2 GLIPR1L2 GLIPR2 GMPPB GNB4 GOLGA7 GOLGA8O GPAT2 GPM6A GPR75 GRM6 GRM7 GTPBP6 GYG1 H2BC12L HACD1 HAPLN4 HARS1 HDAC11 HENMT1 HIGD1A HILPDA HOMER1 HPDL HSD17B1 HSF5 HTATIP2 HTR6 HYAL2 HYCC1 HYLS1 IBA57 IFI30 IFNGR2 IFT70A IL12A IL7 IMPACT INPP5F INTS6L INVS ITGB4 JUNB KCNH3 KCNN2 KCTD16 KCTD18 KDM5C KDM5D KDM6A KIF5B KIF5C KLHL22 KLHL33 KLRF2 LAIR1 LAMP5 LIN7A LIPH LITAF LPCAT1 LRBA LRRC31 LRRC41 LSP1 LSS LTBP3 LYRM9 MAGEE1 MAGOHB MAP1LC3A MAPK8IP1 MAPK9 MARVELD1 MBD5 MED14 MICU3 MMP17 MMP24OS MMP7 MPDU1 MPP1 MRC2 MRPL35 MSANTD3 MSH6 MST1 MSX1 MTOR MTRFR MYO19 MYO1F MYO6 MZT2B NAAA NAP1L1 NAPG NBL1 NBPF26 NCBP1 NCDN NCEH1 NCR3 NCR3LG1 NDFIP2 NDN NEK3 NENF NETO2 NFATC2IP NIN NLGN4Y NOL4L NPEPL1 NPR1 NPTX1 NSUN2 NSUN5 NUDT19 NUDT4B OAS3 ODC1 ORAI3 ORMDL2 OTUD6B P2RY8 P3H1 P3H2 P4HA2 PADI2 PANX1 PARD3 PARP12 PARP16 PATJ PAX8 PC PCDH11X PCDH11Y PCDHGA10 PCMTD1 PCNX3 PDCD7 PEX26 PFKM PGRMC1 PHETA1 PHETA2 PHF2 PHF3 PIGW PIK3R3 PINLYP PIP5K1B PKD1 PKP4 PLCXD1 PLD4 PLPP7 PLS1 PMS2 PNMA1 PNPLA4 PNRC1 POC1B POLR1F POLR3B POP5 PPP2R3B PRDX2 PRKX PSEN2 PSMC3 PTGER2 PTGR1 PUDP PXDN QNG1 QPCTL RAB11FIP4 RAB37 RAB6A RAC2 RACK1 RAD51B RAD51D RADX RAP1GDS1 RASA4B RELL2 RETREG1 REXO2 RGMB RGS2 RHBDL3 RHEBL1 RHOA RHOD RHOU RHPN2 RLF RMND5B RNASE6 RNASEH1 RNASEH2B RNF113A RNF144A RNF208 RNF215 RNF217 RNF5 RNF8 RNFT1 ROBO1 RPL11 RPL13A RPL18 RPL24 RPP25 RPS11 RPS15 RPS4X RPS4Y1 RPS6KA2 RPS6KC1 RRP36 RRP9 RSBN1 RTCB RTKN RTL9 RUBCN RWDD2B SACK1G SAXO2 SCGB3A1 SCML1 SDC3 SDF2 SDSL SELENON SEPTIN6 SEPTIN8 SERGEF SERINC2 SFXN5 SGSM1 SH2D5 SHISA8 SHROOM3 SLC12A9 SLC14A2 SLC16A11 SLC22A5 SLC25A24 SLC25A6 SLC35B1 SLC38A1 SLC38A9 SLC46A1 SLC52A2 SLC9A4 SLC9A8 SLCO5A1 SLK SLX9 SMC1A SMC3 SMO SNAPC1 SNAPC5 SNF8 SNX8 SOCS6 SOWAHD SPHK1 SPINT2 SRPX ST13 STAC3 STAM2 STAT5B STAT6 STK3 STN1 STRADB STS SUMO2 SYAP1 SYNM SYPL2 TAB2 TAMALIN TARBP2 TASL TATDN3 TCAF1 TDRD3 TDRKH TEAD4 TEDC1 TEX15 TFEC TGIF1 THAP2 THSD4 TIMP1 TIPE1 TLR3 TM7SF2 TMED4 TMEM121 TMEM156 TMEM25 TMEM266 TMEM44 TMSB4Y TNFAIP2 TOLLIP TP53INP1 TP63 TPD52L2 TPMT TRAPPC13 TRIM22 TRIM46 TRIP6 TRPV1 TRPV2 TSC22D1 TSPYL5 TSTD1 TTC39C TTF2 TTL TUBB6 TUFM TXLNG UBA1 UBE2I UFL1 UGGT1 ULK2 URB1 USB1 USF2 USP11 USP3 USP37 USP9X USP9Y UTS2B UTY VMA12 VSIR VWA8 WAC WDR77 WNT7B WSB2 WSCD1 XKRX YKT6 YPEL2 ZBED1 ZBED8L ZC3H6 ZCCHC14 ZDHHC3 ZFAND4 ZFTA ZFX ZFY ZFYVE26 ZFYVE9 ZIK1 ZNF114 ZNF138 ZNF142 ZNF234 ZNF274 ZNF300 ZNF358 ZNF431 ZNF532 ZNF543 ZNF580 ZNF620 ZNF641 ZNF696 ZNF711 ZNF878 ZNF99 ZPBP2 ZRSR2 ZSCAN21
Column: pnas.2218478120.sd02.xlsx-DatasetS2-Unnamed_2
Caption: Dataset S02 (XLSX)  Click here for additional data file

Genes (38): AKAP17A ASMTL CA5B CADPS2 CD99 DDX3X DDX3Y DHRSX EIF1AX EIF1AY EIF2S3 H2BC12L KDM5C KDM5D KDM6A MCTP2 MIGA2 NCEH1 NLGN4Y PCDH11Y PLA2G4A PLCXD1 PUDP RPS4X RPS4Y1 SLC22A5 SLC25A6 SMC1A STS SYAP1 TXLNG ULK2 USP9Y UTY ZBED1 ZFX ZFY ZRSR2
Column: pnas.2218478120.sd14.xlsx-DatasetS14-Unnamed_2
Caption: Dataset S14 (XLSX)  Click here for additional data file

Genes (596): ABCB7 ABCD1 ACOT9 ACSL4 ADGRG2 ADGRG4 AFF2 AIFM1 AKAP17A ALG13 AMER1 AMMECR1 AMOT ANOS1 AP1S2 APEX2 APLN APOO APOOL AR ARAF ARHGAP4 ARHGAP6 ARHGEF6 ARHGEF9 ARMCX1 ARMCX2 ARMCX3 ARMCX4 ARMCX5 ARMCX5-GPRASP2 ARMCX6 ARSD ARX ASB11 ASB9 ASMT ASMTL ATG4A ATP11C ATP1B4 ATP2B3 ATP6AP1 ATP6AP2 ATP7A ATRX BCAP31 BCLAF3 BCOR BCORL1 BEND2 BEX2 BEX3 BEX4 BEX5 BGN BRCC3 BRWD3 BTK C1GALT1C1 CA5B CACNA1F CASK CCDC120 CCDC22 CCNB3 CCNQ CD40LG CD99 CD99L2 CDK16 CDKL5 CENPI CENPVL1 CETN2 CFAP47 CFP CHIC1 CHM CHRDL1 CHST7 CLCN4 CLCN5 CLIC2 CLTRN CMC4 CNGA2 CNKSR2 COL4A5 COL4A6 COX7B CRIPTO3 CRLF2 CSAG2 CSF2RA CSTF2 CT47A12 CTPS2 CUL4B CXCR3 CXorf38 CXorf49B CXorf65 CYBB CYSLTR1 DACH2 DCAF12L1 DCAF8L1 DCAF8L2 DCX DDX3X DDX3Y DGAT2L6 DGKK DHRSX DIAPH2 DIPK2B DKC1 DLG3 DMD DMRTC1B DNAAF6 DNASE1L1 DOCK11 DRP2 DUSP9 DYNLT3 EBP EDA EDA2R EFNB1 EIF1AX EIF1AY EIF2S3 ELF4 ELK1 EMD ENOX2 EOLA1 EOLA2 ERCC6L F8 F8A1 FAAH2 FAM120C FAM156A FAM156B FAM199X FAM3A FAM50A FAM9B FAM9C FANCB FGF13 FHL1 FLNA FMR1 FOXO4 FOXP3 FOXR2 FRMPD3 FRMPD4 FTSJ1 FUNDC1 FUNDC2 G6PD GAB3 GABRA3 GABRE GABRQ GAGE1 GAGE12F GCNA GDI1 GEMIN8 GJB1 GK GLA GLRA2 GLUD2 GNL3L GPC4 GPKOW GPM6B GPR101 GPR173 GPR174 GPR34 GPR82 GPRASP1 GPRASP2 GPRASP3 GRIA3 GRIPAP1 GRPR GSPT2 GTPBP6 GYG2 H2AB1 H2BW2 HAUS7 HCCS HCFC1 HDAC6 HDAC8 HDX HEPH HMGB3 HMGN5 HNRNPH2 HPRT1 HS6ST2 HSD17B10 HSFX1 HTATSF1 HTR2C HUWE1 IDH3G IDS IGBP1 IKBKG IL13RA1 IL2RG IL3RA IL9R INTS6L IQSEC2 IRAK1 IRS4 ITGB1BP2 ITIH6 ITM2A JADE3 KANTR KCND1 KCNE5 KDM5C KDM5D KDM6A KIAA1210 KIF4A KLF8 KLHL13 KLHL15 KLHL34 KRABD4 L1CAM LAGE3 LAMP2 LANCL3 LAS1L LDOC1 LHFPL1 LONRF3 LPAR4 MAGEA10 MAGEA11 MAGEA2 MAGEA8 MAGEA9B MAGEB10 MAGED1 MAGED2 MAGED4 MAGED4B MAGEE1 MAGEH1 MAGIX MAGT1 MAMLD1 MAOA MAP3K15 MAP7D2 MAP7D3 MBNL3 MBTPS2 MCF2 MCTS1 MECP2 MED12 MED14 MID1 MID1IP1 MID2 MMGT1 MORC4 MORF4L2 MOSPD1 MOSPD2 MPP1 MSL3 MSN MTCP1 MTM1 MTMR1 MTMR8 MXRA5 NAA10 NALF2 NAP1L2 NBDY NDUFA1 NDUFB11 NEXMIF NHSL2 NKAP NKRF NLGN3 NLGN4Y NLRP2B NONO NRK NSDHL NUDT10 NUDT11 NUP62CL NXF3 NXT2 NYX OCRL OFD1 OGT OPHN1 OPN1MW3 OTUD5 OTUD6A P2RY10 P2RY8 PABIR2 PABIR3 PAGE4 PAK3 PASD1 PBDC1 PCDH11X PCDH11Y PCDH19 PCSK1N PCYT1B PDHA1 PDK3 PDZD11 PDZD4 PFKFB1 PGAM4 PGK1 PGRMC1 PHEX PHF6 PHF8 PHKA1 PHKA2 PIGA PIM2 PIN4 PIR PJA1 PLAC1 PLCXD1 PLP1 PLP2 PLS3 PLXNA3 PLXNB3 PNCK PNMA3 PNMA5 PNMA6A PNMA6E PNMA6F PNPLA4 POLA1 PORCN POU3F4 PPEF1 PPP1R3F PPP2R3B PQBP1 PRAF2 PRDX4 PRICKLE3 PRKX PRPS1 PRPS2 PRRG1 PRRG3 PSMD10 PTCHD1 PUDP RAB33A RAB39B RAB40A RAB9A RAB9B RADX RAP2C RBBP7 RBM10 RBM3 RBM41 RBMX RBMX2 RBMXL3 RBMY1A1 RENBP REPS2 RHOXF1 RIBC1 RLIM RNF113A RP2 RPA4 RPGR RPL10 RPL36A RPL39 RPS4X RPS4Y1 RPS6KA3 RPS6KA6 RRAGB RS1 RTL3 RTL5 RTL8A RTL8B RTL8C RTL9 SASH3 SAT1 SATL1 SCML1 SCML2 SEPTIN6 SH2D1A SH3BGRL SH3KBP1 SHOX SHROOM2 SHROOM4 SLC10A3 SLC16A2 SLC25A14 SLC25A43 SLC25A5 SLC25A53 SLC25A6 SLC35A2 SLC38A5 SLC6A14 SLC6A8 SLC9A6 SLC9A7 SLITRK2 SLITRK4 SMARCA1 SMC1A SMIM10 SMIM10L2A SMIM10L2B SMS SNX12 SOWAHD SPANXN2 SPIN2A SPIN2B SPIN3 SPIN4 SPRY3 SRPX SRPX2 SSR4 SSX3 STAG2 STARD8 STEEP1 STK26 STS SUV39H1 SYAP1 SYN1 SYP SYTL4 SYTL5 TAB3 TAF1 TAF9B TASL TBC1D25 TBC1D8B TBL1X TCEAL1 TCEAL2 TCEAL3 TCEAL4 TCEAL5 TCEAL8 TCEAL9 TCEANC TENM1 TEX13C TEX13D TEX28 TFE3 THOC2 TIMM17B TIMM8A TIMP1 TKTL1 TLR7 TLR8 TMEM164 TMEM185A TMEM187 TMEM255A TMEM47 TMLHE TMSB15B TMSB4X TMSB4Y TRAPPC2 TREX2 TRMT2B TRO TRPC5 TRPC5OS TSC22D3 TSPAN6 TSPYL2 TSR2 TXLNG UBA1 UBE2A UBL4A UBQLN2 UPF3B UPRT USP11 USP27X USP51 USP9X USP9Y UTP14A UTY UXT VAMP7 VBP1 VCF2 VCX3B VEGFD VMA21 VSIG1 VSIG4 WAS WDR13 WDR44 WDR45 WNK3 WWC3 XAGE1A XG XIAP XK XKRX XPNPEP2 YIPF6 YY2 ZBED1 ZBTB33 ZC3H12B ZC4H2 ZCCHC12 ZCCHC18 ZDHHC15 ZDHHC9 ZFP92 ZFX ZFY ZIC3 ZMAT1 ZMYM3 ZNF157 ZNF182 ZNF185 ZNF275 ZNF280C ZNF41 ZNF449 ZNF630 ZNF674 ZNF711 ZNF75D ZNF81 ZRSR2 ZXDA ZXDB
Column: pnas.2218478120.sd08.xlsx-DatasetS8-Unnamed_2
Caption: Dataset S08 (XLSX)  Click here for additional data file

Genes (24): AKAP17A DDX3Y DHRSX EIF1AX EIF1AY EIF2S3 GTPBP6 KDM5C KDM5D KDM6A NLGN4Y P2RY8 PNPLA4 PUDP RPS4X RPS4Y1 SLC25A6 SMC1A TMSB4Y USP9Y UTY ZBED1 ZFX ZFY
Column: pnas.2218478120.sd06.xlsx-DatasetS6-Dataset_S6_Genes_that_showed_obligate_dosage_sensitivity_ODS_to_changes_in_XCD_YCD_tSCD_in_the_sample-size_matched_LCL_subset; pnas.2218478120.sd06.xlsx-DatasetS6-Unnamed_2
Caption: Dataset S06 (XLSX)  Click here for additional data file

Genes (7): AKAP17A ASMTL DHRSX GTPBP6 P2RY8 SLC25A6 ZBED1
Column: pnas.202218478.nxml--Ensembl_ID; pnas.202218478.nxml--Symbol
Caption: Y-specific nonPAR. (C) Upset plot showing which SCD group contrasts capture each of the **3**  Genes with obligate dosage sensitivity (ODS) to total sex chromosome dosage changes in lymphoblastoid cell lines (LCLs)DHRSXASMTLSLC25A6GTPBP6P2RY8AKAP17AZBED1HCG11

Genes (5): DDX3Y EIF1AY KDM5D UTY ZFY
Column: pnas.202218478.nxml--Y_Gametolog

Genes (11): DDX3X EIF1AX KDM5C KDM6A NLGN4X PRKX RPS4X TMSB4X TXLNG USP9X ZFX
Column: pnas.202218478.nxml--X_Gametolog

Genes (185): ACAD8 ACO1 ADAMTS16 ADCK2 AK4 AKAP1 AKAP17A AMT ANOS1 AP1S2 APLF AQP7 ARL2BP ARL6IP4 ASAH2B ASMTL ATPAF1 AUNIP BACC1 BCAM BEX3 BRK1 BTRC CACNB3 CALM1 CCDC141 CCDC167 CCDC88A CD59 CD99 CDCA7 CDH1 CDH24 CELSR2 CELSR3 CGN CHST7 COMMD7 CPLANE1 CTSC CYB5D2 DDX21 DDX3X DDX3Y DHRSX DNAAF9 EEIG1 EIF1AX EIF1AY EIF2AK4 EIF2S3 FAM117A FBXO2 FBXW7 FCGRT FOXA3 FOXJ1 FUCA1 FUNDC1 GABRB2 GLIPR2 GPM6A GTPBP6 H2BC12L H6PD HAGH HAPLN4 HDAC11 HEBP1 HINT1 HP1BP3 HPDL HSPA4L IFTAP ISYNA1 ITGA3 KDM5C KDM5D KDM6A KIF5B KLHL33 KLHL42 LHFPL6 LPCAT1 LRBA LRRC41 MCM2 MED14 MIPEP MMRN1 MOXD1 MTBP MTFR1L MXRA5 MYO19 NAAA NCOR2 NCR3LG1 NDN NEIL2 NENF NLGN4Y NPR1 NUDCD1 OAT PAK1IP1 PARP12 PATJ PAWR PCBP4 PCDH11Y PEBP1 PGRMC1 PHF2 PHKA1 PIF1 PLA2G4A PLCXD1 PNPLA4 POMGNT1 PPP2R3B PRDX2 PRIM1 PRKX PRNP PTGR1 PTTG1 PUDP PUM3 RADX RGMB RHOV ROBO1 RPP25 RPS4X RPS4Y1 RTKN RTL9 SAPCD2 SCCPDH SCML1 SEPTIN6 SLC25A6 SLC9A4 SMO SSC5D STS SYAP1 TACSTD2 TCAF1 TCEAL1 TCEAL9 TFEC TGIF1 TMSB4Y TMTC2 TNFAIP2 TRAPPC2 TRAPPC6A TSPYL5 TTC1 TTF2 TUBA1A TXLNG TZMP1 UBA1 UNC13C USP9X USP9Y UTY ZBED1 ZBTB22 ZFX ZFY ZFYVE9 ZNF281 ZNF358 ZNF428 ZNF599 ZNF711 ZNF878 ZNF99 ZRSR2 ZSCAN21 ZXDA
Column: pnas.2218478120.sd15.xlsx-DatasetS15-Unnamed_2
Caption: Dataset S15 (XLSX)  Click here for additional data file

Genes (1139): A1BG ABCD1 ABHD15 ABHD3 ABHD8 ABL1 ABRAXAS1 ACAD8 ACADSB ACBD4 ACER3 ACKR1 ACO1 ACOT4 ACOT7 ACSF2 ACSM3 ACTR3B ADAM20 ADAM22 ADAMTS16 ADCK2 ADCY1 ADD1 AFAP1L2 AFDN AFF3 AGO4 AGPAT2 AGPAT4 AGRN AGTPBP1 AHCY AICDA AK4 AK7 AKAP1 AKAP17A AKAP7 AKR7A2 ALDH2 ALDH5A1 ALDH8A1 ALG13 AMDHD1 AMOTL2 AMT ANAPC5 ANGPTL2 ANKMY1 ANKRD16 ANOS1 ANXA2 AP1S2 AP2S1 APLF APOBEC3H APOL6 AQP7 AREL1 ARF5 ARGFX ARHGAP10 ARHGAP23 ARHGAP44 ARHGAP6 ARHGEF11 ARL2 ARL2BP ARL6IP4 ARMH3 ARRDC3 AS3MT ASAH2B ASMTL ASPM ASPRV1 ASS1 ASXL3 ATCAY ATP11A ATP2B4 ATP6V1F ATPAF1 ATXN10 AUNIP B3GALT6 B4GAT1 BACC1 BAD BAG2 BCAM BCAS2 BCDIN3D BCL11A BCL2 BCL2L11 BCL2L15 BEX3 BHLHE22 BIK BIVM BLVRA BLZF1 BMAL1 BMPR1A BNIP2 BNIP5 BORA BRI3 BRIX1 BRK1 BRME1 BTBD2 BTF3 BTRC C11orf98 C17orf58 C5 CA2 CA5B CACNB3 CADPS2 CAGE1 CALCOCO2 CALM1 CAMK1D CAMK2D CAMTA1 CAPN1 CAPN2 CARD16 CASKIN2 CASP8 CASZ1 CAVIN1 CBLN3 CC2D1A CCDC141 CCDC167 CCDC186 CCDC43 CCDC57 CCDC69 CCDC78 CCDC85B CCDC88A CCDC88B CCDC92 CCL25 CCN2 CCNB3 CCNG2 CCNH CCNI CCSER1 CCT5 CCT6A CD200 CD44 CD5 CD52 CD59 CD9 CD99 CD99L2 CDC14C CDC42BPB CDC42SE1 CDC5L CDCA7 CDH1 CDH24 CDIP1 CDK13 CDK4 CDK5 CDKN2C CELSR2 CELSR3 CENPE CENPK CENPT CEP112 CEP128 CEP164 CEP57L1 CEP68 CERS4 CFAP74 CFAP97D1 CGN CHM CHRNA5 CHST10 CHST14 CHST6 CHST7 CIBAR1 CIDEB CIP2A CISD1 CLIC1 CLIP4 CNKSR2 CNN3 CNOT6L COA7 COL12A1 COL1A2 COMMD7 COMMD9 COP1 COQ4 COX20 COX7C CPLANE1 CPM CPNE3 CPTP CPXM1 CRAT CREB3L4 CRIM1 CRY1 CRYL1 CRYM CSKMT CST3 CSTPP1 CTDSP2 CTIF CTNNBIP1 CTSC CTSO CTTN CTTNBP2NL CUTA CXCL12 CXXC4 CXorf38 CYB5D2 CYCS CYFIP2 CYP27B1 CYP2J2 CYP51A1 CYP7B1 DACT1 DBNDD2 DCAF13 DCAF7 DDX10 DDX18 DDX21 DDX27 DDX3X DDX3Y DDX43 DDX47 DENND1A DENND6A DGKI DHCR7 DHRSX DIP2B DLK2 DMKN DMXL1 DNAAF9 DNAH10 DNAJB11 DNAJC2 DND1 DNTTIP2 DOCK7 DPF3 DPH2 DPH5 DPM3 DRAM1 DRC10 DTD1 DYNC2LI1 DZANK1 EBLN2 ECE1 ECHDC2 EDN1 EEF1B2 EEF1G EEIG1 EID3 EIF1AX EIF1AY EIF2AK4 EIF2D EIF2S3 EIF3J EIF4G1 ELOVL5 EMILIN2 ENPP4 ENTPD6 ENTR1 ENTREP2 EOGT EPB41L2 EPHA10 EPHB1 EPS8 ERI2 ERICH5 ERMAP ERVW-1 EXD2 EXD3 EXOC6B EXOC7 EXOC8 EXOG EZH2 F12 FADS3 FAM110A FAM111B FAM117A FAM169A FAM24B FAM47E FAM50A FANCC FANCM FAR1 FAU FBLN2 FBXO2 FBXO22 FBXO44 FBXO6 FBXW11 FBXW4 FBXW7 FCGRT FCMR FERRY3 FGD2 FGL2 FKBP8 FKBP9 FLI1 FLNB FMR1 FOXA3 FOXJ1 FOXO1 FOXO3 FRK FRYL FTCDNL1 FTSJ1 FUCA1 FUCA2 FUNDC1 FUT8 FZD6 GAB2 GABRB2 GALNT11 GALNT3 GART GBP4 GCNT1 GDA GEN1 GFUS GID4 GIPC1 GIPR GKAP1 GLA GLIPR2 GLS2 GLTP GMPR GNB4 GNL2 GOLGA8O GPAT2 GPM6A GPN2 GPR141 GPSM2 GPX7 GRIN2D GRIPAP1 GRM7 GSTM2 GSTP1 GTF3C6 GTPBP4 GTPBP6 GYG1 H2BC12L H6PD HAAO HACD1 HAGH HAPLN4 HCAR3 HDAC11 HDHD5 HEBP1 HENMT1 HERC1 HERC2 HES7 HEXA HGF HID1 HINT1 HINT3 HIPK3 HMMR HOMER1 HOXB6 HP1BP3 HPDL HS3ST3B1 HSD11B1 HSD17B1 HSD17B10 HSD17B12 HSPA2 HSPA4L HTATIP2 HTR6 HYLS1 ICA1L ICAM5 IDUA IFRD2 IFT70A IFTAP IGLL5 IL12A IL17RD IL3RA IMP3 IMPACT INSR INTS2 INTS6L INVS IRF2BP1 ISG20 ISYNA1 ITGA3 ITGA4 ITGB1BP2 ITM2C IVD JAG1 JAML JPH2 JPT1 JUP KANSL1L KBTBD6 KBTBD7 KCTD11 KCTD17 KCTD18 KCTD3 KDM2B KDM5C KDM5D KDM6A KIAA0930 KIF14 KIF1B KIF5B KIFC2 KLC4 KLF3 KLF8 KLHDC7B KLHDC9 KLHL22 KLHL33 KLHL34 KLHL42 KLRF2 KMT2A KTN1 LAG3 LAMP5 LAMTOR1 LAX1 LDAH LENG1 LENG9 LHFPL2 LHFPL6 LILRB4 LIMD1 LIN7A LIN7C LIN9 LIPH LITAF LLPH LONP2 LPCAT1 LRBA LRP5 LRRC41 LRRFIP2 LSAMP LSP1 LSS LTBP3 LTK LYRM9 MACF1 MACROD2 MAFF MAGEE1 MAGOHB MAMDC4 MAN2A1 MAP1LC3A MAP1LC3C MAP3K9 MAPK9 MAPKAPK2 MARCHF2 MARVELD1 MAX MCAM MCF2 MCM10 MCM2 MCRIP1 MCTP2 MED14 METTL22 METTL8 MIA3 MICU3 MIEF2 MIGA2 MIPEP MIPOL1 MISP MLC1 MMP17 MMP2 MMP24OS MMRN1 MORC4 MOXD1 MPDU1 MPEG1 MPLKIP MPP1 MRFAP1L1 MRPL35 MRPS21 MRPS26 MRPS27 MRPS6 MSANTD3 MSL1 MSL3 MSRB2 MST1 MT1G MTA2 MTBP MTFR1L MTMR14 MTRFR MXRA5 MYBPC2 MYL12A MYO18A MYO19 MYO1B MYO1F MYO6 MYT1 MYT1L MZT2B NAA10 NAAA NAE1 NAPG NAXE NBPF15 NCBP1 NCEH1 NCF4 NCOR2 NCR3 NCR3LG1 NDC80 NDN NDST2 NDUFA1 NDUFB1 NDUFB10 NEIL2 NEK3 NEK6 NENF NEURL1 NFATC2IP NFIB NFIC NGLY1 NIP7 NKX3-1 NLGN4Y NLRC4 NLRX1 NMI NOL11 NOL9 NOM1 NOP16 NOP58 NPEPL1 NPL NPR1 NPRL3 NPTX1 NR3C2 NR4A2 NRG2 NRG4 NRSN2 NSUN2 NTNG1 NUDCD1 NUDCD3 NUFIP1 NUP42 OAT OBSCN ODC1 OR2F1 OR2L2 OR52I1 OR56A4 ORAI3 OTUD6B OTULINL OXCT1 OXER1 P2RY8 P4HA2 PABIR1 PACS2 PACSIN3 PADI2 PAK1IP1 PANX1 PARP12 PARP16 PATJ PAWR PC PCBP4 PCDH11X PCDH11Y PCGF2 PCSK5 PDCD11 PDCD7 PDE5A PDE7A PDK2 PDLIM5 PEBP1 PER3 PFKM PGK1 PGRMC1 PHACTR1 PHETA1 PHETA2 PHF2 PHF20L1 PHF5A PHKA1 PHLDA3 PIF1 PIN4 PINK1 PINLYP PIP5K1B PITPNM1 PKN1 PKP4 PLA2G4A PLCH2 PLCXD1 PLD4 PLEKHA1 PLEKHG7 PLK4 PLPP7 PLSCR1 PLXNC1 PMS2 PNMA1 PNP PNPLA2 PNPLA4 POC1B POLA1 POLR1C POLR1F POLR2J POLR3G POMC POMGNT1 POTEC PPCS PPFIA1 PPFIA4 PPIF PPM1B PPP1CA PPP1R14B PPP1R35 PPP2R3B PPRC1 PPWD1 PRC1 PRDX2 PRF1 PRIM1 PRKAA1 PRKAB2 PRKAG1 PRKX PRMT7 PRNP PRPF38B PRR5 PRTFDC1 PRXL2A PRXL2C PSKH1 PSMD8 PSTK PSTPIP2 PTGER2 PTGR1 PTTG1 PUDP PUM3 PXDN PYURF QNG1 QTMAN RAB11FIP3 RAB29 RAB37 RAB39B RAB3GAP1 RAB3IP RABGGTB RACK1 RAD51B RADX RALGPS1 RANGRF RAP1GDS1 RBBP9 RECK REEP3 RETREG1 REX1BD REXO2 RGMB RHOD RHOU RHOV RHPN2 RLN2 RNASE6 RNASEH1 RNF113A RNF144A RNF208 RNF34 RNFT1 ROBO1 ROCK1 ROMO1 RPL10 RPL13 RPL13A RPL18 RPL19 RPL29 RPL30 RPL7L1 RPP25 RPRD1A RPS10 RPS18 RPS20 RPS25 RPS4X RPS4Y1 RPS6KA2 RPS6KC1 RPSA RRAGA RRAGD RRP36 RSBN1 RTKN RTL9 RUBCN RWDD4 SAPCD2 SCAND3 SCCPDH SCFD1 SCML1 SCRN2 SELENOM SELENON SELL SEMA4F SEPTIN6 SEPTIN8 SERGEF SERINC5 SERTAD2 SESN3 SFXN5 SGO1 SGSM1 SHROOM3 SHTN1 SIGLEC10 SIGMAR1 SIRPA SIT1 SKP1 SLC16A10 SLC16A11 SLC16A13 SLC20A2 SLC22A15 SLC22A5 SLC25A13 SLC25A24 SLC25A37 SLC25A38 SLC25A6 SLC27A3 SLC35B1 SLC38A1 SLC39A10 SLC43A3 SLC48A1 SLC49A4 SLC4A7 SLC7A2 SLC9A4 SLC9A8 SLCO5A1 SLFN13 SMC1A SMC6 SMIM15 SMO SNPH SOCS3 SOCS6 SOD1 SORBS3 SORT1 SOWAHD SOX12 SPACA9 SPAG4 SPECC1 SPESP1 SPIN4 SPINT2 SPOUT1 SPRTN SREK1 SRGAP2B SRGAP2C SRPX SRSF7 SS18L1 SSC5D ST13 STAC3 STAT6 STIL STRADB STS STX16 STX2 SUSD1 SYAP1 SYNPO2L TAB1 TACSTD2 TAF9B TAMALIN TASL TATDN3 TBC1D22A TBC1D8B TBCA TCAF1 TCAF2 TCEAL1 TCEAL9 TCERG1 TCN2 TCTA TDRD12 TDRD3 TDRKH TEAD4 TEDC1 TENM1 TEX13D TEX15 TFEC TGFBI TGFBR1 TGIF1 THAP11 THAP4 THYN1 TIGD5 TIMM17A TIPE1 TLCD5 TLE4 TLR3 TMED4 TMEM115 TMEM121 TMEM156 TMEM200C TMEM25 TMEM266 TMEM44 TMEM63C TMEM8B TMEM9 TMOD2 TMSB4Y TMTC1 TMTC2 TNFAIP2 TNFRSF17 TNFRSF18 TNFRSF8 TNPO3 TNRC6B TOGARAM1 TOLLIP TOX2 TP53BP2 TP53I11 TP53I13 TP53I3 TP63 TPD52L2 TPMT TPPP TPT1 TRABD2A TRAPPC2 TRAPPC6A TREM1 TRIM2 TRIM22 TRIM23 TRIM46 TRIP6 TRMT6 TRPV1 TRPV2 TRPV3 TSC22D1 TSGA13 TSLIG3C TSPAN1 TSPAN33 TSPYL5 TTC1 TTC4 TTF1 TTF2 TTK TTL TTLL4 TTN TUBA1A TUBB6 TXLNG TXN2 TZMP1 UBA1 UBA52 UBB UBE2S UCK1 UFL1 UGGT2 ULK1 ULK2 UNC13C UNC45A UNC93B1 UQCC5 URGCP USP11 USP12 USP15 USP32 USP9X USP9Y UTP15 UTP20 UTS2B UTY VAMP7 VARS1 VEZT VIRMA VPS35 VPS37D VPS4A VPS4B VPS54 VPS9D1 VWA8 WDR43 WDR75 WDR83OS WDSUB1 WNT7B WSB2 XKR8 XKRX XPO1 XXYLT1 YBX3 YME1L1 YPEL2 YPEL5 YWHAH ZBED1 ZBED8L ZBTB22 ZBTB4 ZBTB8B ZC3H6 ZCCHC14 ZDHHC2 ZEB2 ZFP30 ZFP82 ZFX ZFY ZFYVE19 ZFYVE9 ZIK1 ZMAT5 ZMYM6 ZNF112 ZNF12 ZNF14 ZNF148 ZNF160 ZNF189 ZNF234 ZNF274 ZNF281 ZNF300 ZNF32 ZNF320 ZNF329 ZNF358 ZNF362 ZNF385A ZNF395 ZNF404 ZNF428 ZNF436 ZNF460 ZNF491 ZNF497 ZNF502 ZNF524 ZNF532 ZNF543 ZNF580 ZNF582 ZNF583 ZNF599 ZNF624 ZNF641 ZNF649 ZNF71 ZNF711 ZNF713 ZNF773 ZNF783 ZNF790 ZNF792 ZNF878 ZNF99 ZPBP2 ZPR1 ZRSR2 ZSCAN18 ZSCAN21 ZWILCH ZXDA ZYG11B
Column: pnas.2218478120.sd01.xlsx-DatasetS1-Unnamed_2
Caption: Dataset S01 (XLSX)  Click here for additional data file

Paper: PMC10214149
